Gene lists read by software from the paper's tables and supplementary files (Rummagene). Names were converted to human gene symbols, whatever the organism studied; row order is not kept.

Genes (319): AADAC ABCA5 ABCB6 ADA2 ADAM8 ADH1B ADM AEN ALDH3B1 ALKBH5 ANKRD22 ANLN ANO1 AP1M2 APOL1 AREG ARHGAP18 ARID5A ARNT2 ATG16L2 ATP8B2 B3GNT3 BCAT1 BIN1 BIRC5 BMAL1 BMAL2 BRCA1 BTG2 BUB1 CA12 CA8 CA9 CACNA1D CACNA1H CACNA2D4 CASP4 CAV1 CBX8 CCDC148 CCNB2 CD36 CD44 CDA CDC27 CDC6 CDHR3 CDK1 CELSR3 CENPT CEP55 CHFR CHMP2B CHMP4C CHST11 CHST12 CHST2 CKLF CLEC2B COL17A1 COL2A1 CRHBP CRY1 CRY2 CSNK1D CSNK1E CTSV CUL1 CUX2 CXCL10 CXCL11 CXCL5 CXCL9 CYP2S1 DBP DCBLD1 DCBLD2 DDIT4 DEF8 DGKZ DHRS9 DKK1 DLX2 DNAH10 DNMT3A DPY30 DPYD DSG2 DSG3 EGF EIF3H EIF4G1 ENO3 ENPP2 ERAP2 EREG ERI1 ERRFI1 ESR2 FERMT1 FGF10 FGF9 FOXI2 FSTL4 FTCD FXR1 GABARAP GAD1 GALNT10 GALNT16 GART GBP2 GIMAP7 GLUD1 GMPS GNAI3 GNB3 GNG2 GP1BA GPD2 GPR87 GPRC5A GPX3 H1-2 H2AC8 HNRNPC HSBP1L1 ICAM3 IDO1 IGF2BP2 IGF2BP3 IL18 IL1R2 IL1RN IL20RB IL6R INHBA INPP4B INSIG2 IP6K1 IPO7 ITGA5 ITGB6 JAG1 KIAA0513 KIF14 KIF20A KIF23 KLHDC7B KLHL32 KLK10 KNTC1 KRT7 LAMA3 LAMC2 LAMP3 LAPTM4A LDHA LDLRAD1 LGR5 LIPH LRPPRC LSM12 LY6D LYRM1 MAP1LC3A MAP1LC3B MAP1LC3B2 MAP1LC3C MAP4K4 MBOAT2 MCOLN3 MET METTL3 MICAL1 MIF MMP14 MMP28 MRPL3 MSLN MT1G MT1H MTAP MTHFD1 MUC16 MYC MYEOV MZB1 NCCRP1 NCKAP1 NET1 NEU2 NME3 NMUR2 NOD2 NOL3 NPEPPS NQO1 NR1D1 NT5E NUSAP1 OAS1 OAS2 P2RY8 PABPC1 PADI1 PAH PARP1 PDE1C PELP1 PGC PGCKA1 PGK1 PGM1 PGM5 PGS1 PI4KB PKD1 PLAAT4 PLAU PNLDC1 PNPT1 POLD3 POLR3GL POPDC1 POPDC2 PPARGC1A PPFIA3 PPP1R14D PPP3CA PRIM2 PRKN PRPF6 PTGS2 PTK6 PTPN6 PTPRR PYGL PYHIN1 RAB24 RACGAP1 RAPGEF1 RAPGEFL1 RBM5 RBM6 RGS16 RHOD RIC3 RIOK1 RNF7 RORA RORB RPTOR RRS1 S100A14 S100A2 S100P SAT1 SCEL SCN11A SERPINA4 SERPINE1 SEZ6L SGSM2 SH3RF2 SIRAL2 SLC25A27 SLC25A45 SLC26A11 SLC2A8 SLC40A1 SMOC1 SOWAHC SPATA2 SPRR1B SRC SRP14 SRXN1 SSTR2 SSX2IP STEAP3 STS SULF2 SULT1E1 TDRD6 TFAP2C TFRC TINAG TLR1 TMEM145 TNFSF10 TNFSF12 TNNT1 TPH1 TPX2 TREM1 TRIM37 TRIM67 TRPC7 TSPAN7 TSPYL4 TXNL4A UBE2C UBE2H UGT1A10 UNC13B VDAC1 VGLL1 VIRMA VSIG2 WIPI2 XDH YTHDF1 ZBED2 ZNF385A ZNF488 ZNF683 ZNF831 ZPLD1
Column: jitc-2023-007466supp002.xlsx-S20-SYMBOL

Genes (13): ABTB3 AJAP1 APOB COL6A2 FBN1 FBN3 FCGBP FLRT2 KRAS TBC1D9 TP53 WNT3A ZFPM2
Column: jitc-2023-007466supp002.xlsx-S18-gene1

Genes (13): ABTB3 AJAP1 APOB FBN1 FBN3 FCGBP FLG FLRT2 KRAS TBC1D9 TP53 WNT3A ZFPM2
Column: jitc-2023-007466supp002.xlsx-S18-gene2

Genes (145): ADORA2A B2M BTLA BTNL2 CCL1 CCL11 CCL13 CCL14 CCL15 CCL16 CCL17 CCL18 CCL19 CCL2 CCL20 CCL21 CCL22 CCL23 CCL24 CCL25 CCL26 CCL27 CCL28 CCL3 CCL4 CCL5 CCL7 CCL8 CCR1 CCR10 CCR2 CCR3 CCR4 CCR5 CCR6 CCR7 CCR8 CCR9 CD160 CD244 CD27 CD274 CD276 CD28 CD40 CD40LG CD48 CD70 CD80 CD86 CD96 CSF1R CTLA4 CX3CL1 CX3CR1 CXCL1 CXCL10 CXCL11 CXCL12 CXCL13 CXCL14 CXCL16 CXCL17 CXCL2 CXCL3 CXCL5 CXCL6 CXCL8 CXCL9 CXCR1 CXCR2 CXCR3 CXCR4 CXCR5 CXCR6 ENTPD1 HAVCR2 HHLA2 HLA-A HLA-B HLA-C HLA-DMA HLA-DMB HLA-DOA HLA-DOB HLA-DPA1 HLA-DPB1 HLA-DQA1 HLA-DQA2 HLA-DQB1 HLA-DRA HLA-DRB1 HLA-E HLA-F HLA-G ICOS ICOSLG IDO1 IL10 IL10RB IL2RA IL6 IL6R KDR KIR2DL1 KIR2DL3 KLRC1 KLRK1 LAG3 LGALS9 LTA MICB NECTIN2 NT5E PDCD1 PDCD1LG2 PVR RAET1E TAP1 TAP2 TAPBP TGFB1 TGFBR1 TIGIT TMIGD2 TNFRSF13B TNFRSF13C TNFRSF14 TNFRSF17 TNFRSF18 TNFRSF25 TNFRSF4 TNFRSF8 TNFRSF9 TNFSF13 TNFSF13B TNFSF14 TNFSF15 TNFSF18 TNFSF4 TNFSF9 ULBP1 XCL1 XCL2 XCR1
Column: jitc-2023-007466supp002.xlsx-S15-gene

Genes (36): ABCA5 ADAM19 ADAMTS12 AMIGO2 ARL4C CHST11 CMBL ELAPOR1 ELMO1 EPHA2 FN1 FRMD6 GPRC5A GREM1 HK2 LAMB3 LGALS1 LOXL2 MARCKSL1 MBOAT2 MMP14 MYOF NRP2 P4HA1 PDCD4 PLAU PLEK2 SCAMP5 SEMA4B SEZ6L2 SH3BGRL2 SLC25A23 SLC35D2 SRPX2 TPD52 TRIM2
Column: jitc-2023-007466supp002.xlsx-S11-gene

Genes (308): ABCA5 ABCB1 ACSL5 ACTA2 ADAM12 ADAM19 ADAMTS12 ADAMTS2 AEBP1 AGR2 AGR3 AKR1C3 AKR7A3 AMIGO2 ANGPTL2 ANKRD53 ANKS4B ANPEP ANTXR1 ANXA2 AOX1 AP1S1 ARFIP1 ARHGDIG ARL4C ASL ATP6V0E2 AXL B3GNT3 BAIAP2L1 BCAS1 BCL10 BCL2L15 BGN BMP1 BNC2 BTNL8 C2CD4B CA2 CALD1 CALML4 CAPN5 CCN4 CD248 CD276 CD4 CD55 CDCA7 CDH11 CDKN2AIP CDS1 CEACAM1 CEACAM5 CEACAM6 CGN CHST10 CHST11 CILP CKS1B CLDN12 CLDN4 CLIC4 CMBL CMTM3 COL10A1 COL11A1 COL12A1 COL1A1 COL1A2 COL3A1 COL5A1 COL5A2 COL6A3 COL8A1 COMTD1 COX5B COX6C CTHRC1 CTNNA1 CTNND2 CTSE CTSK CYFIP2 CYYR1 DAB2 DBI DDR2 DEGS2 DNAJA4 DPYSL3 DSE DTNA EDIL3 EDNRA EFEMP2 EFNA1 EFNB1 EGLN3 ELAPOR1 ELF3 ELMO1 EMILIN1 EMP3 ENTPD2 EPB41L4B EPHA2 EPHX2 EPS8L3 ERP27 ESM1 ETV4 F11 FA2H FAP FAT1 FBN1 FHL2 FLNA FLRT2 FN1 FRMD6 FSTL1 FUT2 FUT3 FXYD3 GALNT3 GALNT5 GALNT6 GATM GFPT2 GNAZ GP2 GPRC5A GPT2 GREM1 GSTA2 H1-0 HEPH HES1 HK2 HNF4A HTRA1 IGFL2 IL22RA1 IMPA2 INHBA IRF6 ISLR ITGA11 ITGB5 KCNK1 KCNK3 KDM5B KIF26B KLF5 KLK1 LAMB3 LAYN LDAF1 LEF1 LGALS1 LGALS3 LIPH LMCD1 LMO7 LOX LOXL1 LOXL2 LPCAT4 LSM4 MAF MAML2 MARCKSL1 MAT1A MBOAT2 MCOLN3 MFGE8 MFNG MICAL2 MIX23 MKNK1 MLPH MMP11 MMP14 MMP2 MRC2 MST1R MT1G MTMR11 MXRA8 MYL9 MYOF NHERF1 NOX4 NQO1 NR5A2 NRP2 NTM NUAK1 OCIAD2 P4HA1 PALLD PARD6B PCOLCE PDCD4 PDGFRB PDIA2 PDPN PLAU PLEK2 PLEKHO1 PLS1 PLS3 PLXND1 POF1B PPARG PPP1R1B PRELID2 PRR15 PRRX1 PRSS1 PRSS3 PTK6 PTK7 PXDN RAB25 RAB31 RAPGEFL1 RASAL1 RCN3 REG1A REG3A RGN RGS16 RHBDL2 ROR2 RUNX2 S100A10 S100A6 S100P SCAMP5 SDC1 SDK1 SELL SEMA4B SERPINH1 SEZ6L2 SFRP2 SFRP5 SH3BGRL2 SH3RF1 SIAE SLC17A4 SLC25A23 SLC35D2 SLC39A5 SLC43A1 SLC44A1 SLC44A3 SLC44A4 SLC7A2 SMAGP SNRPE SPARC SPIRE2 SPOCK1 SRD5A3 SRI SRPX2 SULF1 SYBU SYTL2 TACC2 TAGLN THBS2 THY1 TIMP2 TIMP3 TM4SF5 TMBIM1 TMC5 TMED6 TMEM200A TMEM52 TMEM92 TMEM97 TMPRSS4 TMT1B TOX3 TPD52 TRIM2 TSC22D1 TSHZ3 TSPAN1 TSPAN3 TSPAN8 TTC39A TUFT1 TWIST1 UNC5B VCAN VGLL4 VIL1 VIM VSIG2 WNK2 YOD1 ZFPM2
Column: jitc-2023-007466supp002.xlsx-S3-GENE

Paper: PMC10533800
